Paper: PMC13750097
Gene lists read by software from the paper's tables and supplementary files (Rummagene). Names were converted to human gene symbols, whatever the organism studied; row order is not kept.

Column: pr6c00357_si_004.xlsx-SupplementalTable4_PosValues_Pv-Gene_Names; pr6c00357_si_012.xlsx-SupplementalTable4_PosValues_Pv-Gene_Names
Genes (37): C7, PLG, SERPINF1, PTGR2, FAM3C, DSC2, CA1, RBP2, MYOC, CSTB, PLEC, TXNDC17, CLU, ERP44, FABP4, SUMO2, CFD, TMSB10, SH3BGRL, CST3, F9, SERPINF2, IGFBP4, RBP4, SCGB1C1, DNASE1L1, FKBP1A, CST6, TXNDC5, APOA4, AGRN, SERPIND1, RNASE4, PGLYRP1, SPP1, ECHS1, CD14

Column: pr6c00357_si_005.xlsx-SupplementalTable5_NegValues_Pv-Gene_Names; pr6c00357_si_013.xlsx-SupplementalTable5_NegValues_Pv-Gene_Names
Genes (162): PSAP, UBL7, ANXA11, THBD, ITM2B, CHMP5, RAB33B, TMEM63A, ALPL, MAN2A1, TFPI2, NGFR, SORT1, AMN, DHDH, IST1, PRSS53, GP1BA, CRTAC1, DNASE2, NEU1, LAMP1, ISLR, MXRA8, ERAP1, TMEM106B, CDH16, BROX, AREG, TINAG, COL4A3, CD248, NPNT, LRRC15, ACP2, CX3CL1, CADM4, CDHR5, TIMP2, NECTIN4, FOLR1, IGFBP7, RHOQ, PDCD6, CUBN, VPS28, ACE2, CDH6, NCAM2, BSG, LRP2, HAL, IGLON5, SLC22A13, COL17A1, DNASE1, ARSA, MASP2, SDC4, SLC5A1, PPM1J, SLC28A1, EPHB6, PDZK1IP1, NIT2, NHLRC3, RNF13, ESAM, SELPLG, RAB15, PTPRG, TIE1, ADH5, GNG12, LYPD1, SDCBP, PRSS8, NOTCH1, NUTF2, FXYD2, CHMP2A, PLBD2, CNTFR, ATP6V0D1, EFNA4, SLC6A1, NHERF1, HPN, PDCD6IP, NEO1, GNS, CLEC4G, NDRG1, CDH19, TMPRSS2, MELTF, CDH2, PLAU, PTPRK, EPHA10, NECTIN2, LRRC26, SLC5A10, IDS, ASAH1, NAAA, GPRC5C, EPHA7, FSTL1, ANGPT4, VASN, EIF2B3, MDH1, PECAM1, EGF, B4GAT1, NAGLU, ARRDC1, HERC2, GHITM, VCAN, LYVE1, AXL, LAIR1, ACE, RAB35, RAB5C, RTN4RL2, LIPA, MADCAM1, LRRC19, RAB27B, PIP, KIF12, RTN4R, IGFBP1, GNB1, PCDH1, BCAM, CTSD, MEGF9, CPNE4, GAA, DNASE1L2, ICAM2, LSAMP, NEGR1, ATOX1, EPHB3, ST13, CSPG4, IFI30, CD55, GP5, MIEN1, CD44, B4GALT5, CADM1, TSPAN8, PROCR, CRB1, GAS6
